Paper: PMC11096388
Source: Rummagene, which extracts columns of genes from supplementary tables. Genes are given as human symbols even where the study used another organism, and not in the table's order.

Column: 42003_2024_6256_MOESM7_ESM.xlsx-suppl_figure_1a-Unnamed_0
Genes (10): IL10 IL22 IL2 IL17A IL7 IL5 IL6 TNF IL11 IL3

Column: 42003_2024_6256_MOESM7_ESM.xlsx-suppl_figure_14e-Unnamed_0
Genes (6): IL13 IL18 IL4 IL22 IL10 IL6

Column: 42003_2024_6256_MOESM7_ESM.xlsx-suppl_figure_14h-Unnamed_0
Genes (7): IL22 IL18 IL4 IL6 IL10 IL17A IL13
